Gene lists read by software from the paper's tables and supplementary files (Rummagene). Names were converted to human gene symbols, whatever the organism studied; row order is not kept.

Genes (1114): GK5 ATIC SEMA4D DUOX1 KCNC3 DNAAF3 GTF3C3 EPN1 CEMIP2 BRMS1 EMG1 GLYR1 PLEKHA8 ESRRG CELSR2 AGO2 MYO15B NIPA1 SLC35A4 ZNF559-ZNF177 PPP4R3A CACNA1E RTN2 ACACB SLC39A13 IL6R NPL PGGHG ZNF100 BCL2L14 CASZ1 NEMP1 LMOD1 LPAR4 DRP2 GOPC IAH1 KCNK10 M6PR SOCS4 AKAP13 TRIM71 SLC4A8 OPRD1 NXF1 GALNT7 IRAK1 PGCKA1 CSRNP1 TMLHE VCPIP1 ATXN1 DNAJC14 HK2 SLC39A9 BAP1 CNTROB RASL10B ZNF396 MFN1 OSBPL9 TOGARAM2 NFIB FOXP2 GRHL1 CHD8 NBPF10 FAM222B ST8SIA5 AMBRA1 LGI2 FAM107B NQO2 SORT1 EIF4E2 BCAT1 NECAB3 REST MAPK7 GON4L MEGF8 TBC1D20 AP2B1 RNPEPL1 IBA57 CHD7 CSNK2A1 VTCN1 TAF9B RBM38 CD5L ABCC2 AIFM1 NLRC5 KIF15 PROX2 TEX13C AGPAT3 FNDC3B LBH SANBR BMPR1B BDH1 OPALIN C2CD4C CALM2 NIBAN2 SNX27 FPR3 FOXS1 WDR1 GOLGA5 TBC1D16 CCL4L2 DUSP7 ITFG1 HSD17B2 CREM PSMB8 OAZ2 OLFML2A VPS33B DPH2 XKR7 PYGO1 CGN PRXL2A RASA2 EIF1AD DHX30 EPOR VPS37C CAPZA2 HNRNPR LRP10 ATL2 ENPEP MTMR3 WARS1 TRMT5 TNFAIP8 DTX4 ICOSLG RAPGEF5 SLC7A1 SELENON TRIL LIN28A TMEM50A RTP1 ZNF787 PPTC7 PLEKHG5 TAFAZZIN TAF12 SLC4A10 ARID3A SH3TC2 ANKRD26 FZD4 TMED3 CDK19 PKP4 SH2D7 SULT4A1 DIS3L APLP2 LIPA RIT1 LEPROT ETS1 CXCL13 KCNH4 CBFB MTF1 UBTD1 GJC1 LRRC69 TTC7B KCNA2 TRAF6 BCL2 DIDO1 C10orf105 PGAP3 REDIC1 TAP2 NEU1 COL11A1 DGKH SNX33 CNNM1 MAP3K1 NUP37 SEC22A NKPD1 DNAJA4 HEBP2 SYMPK TTC21A RASSF3 SNX24 LMLN SAMD14 UBE2R2 ZNF707 USP12 ATP10D ATXN1L ABCC5 CDC37L1 ZC3H7B PPAT ZSWIM3 KMO KIRREL1 ALG1 PANK1 GCSAM DUS1L MTFP1 ELAVL4 CCDC126 RNF44 SACK1F CNNM4 SZRD1 CCDC85C TBC1D1 FRMPD4 CAB39L GPR160 DRAM2 ZNF691 SLX4IP COL4A3 KXD1 LHX9 HNRNPA2B1 SOX11 CNNM2 METTL14 CNKSR3 ANAPC16 CASP2 MARCHF7 SATB2 ACTMAP DENND6A SH3BP4 ATAT1 ATOH8 BIN2 MRRF SLC2A10 KCNC2 TEX26 MAPRE2 QKI SLC17A7 NATD1 FLT3 PTCD2 BRPF1 PPP2R2B ZNF281 CAMK4 MEGF9 ZEB1 DAAM1 USP46 PRKCZ SIRT7 PARP8 CSNK2A2 LRRC8A ACIN1 ACSL6 DYNLT3 CALCOCO2 ZNRF3 AMIGO2 RCVRN SYT10 ACSM2A BRD10 ATRX FBXL20 JADE3 UBE2G1 INO80D SOX30 ZNF792 GRB10 KMT2C ANKS6 ZSCAN29 HLA-DQA2 BMP8B SIT1 TET2 SLC38A9 TP53INP1 FGFR2 UBR7 ZSWIM6 CDH23 TMEM63A DDX31 PPP1R37 ZNF460 RETREG2 ZNF236 LONRF2 DBNL MED15 SERTAD3 NWD2 SPMIP7 RETREG3 CARM1 MAP3K10 LAMTOR3 MINK1 ENTPD7 EPO ENTPD4 TINF2 DPF2 ATP5F1A NBPF14 TMEM135 SESTD1 SCN5A B9D1 GRIN2A AGBL5 KMT5C NCOR2 C4orf17 GUCD1 DUSP3 SLC6A17 TRIAP1 ABTB1 FAM185A MAT2A TMEM232 VEZF1 TTPA TRAPPC6B FOLR3 NLRP1 ZBTB4 MTCL2 VPS37B NBEAL2 KCNA1 RBAK FOXK2 PRDM1 FMR1 MSRB3 THRA CRB2 ZC4H2 CDK16 REL B3GLCT MAMDC2 CDK15 ZNF652 BBC3 HCAR2 GRAMD2A ZBTB7A CFAP92 ECE1 NHERF4 MRPL30 TBX2 CCDC80 NT5DC1 PSMD9 PCSK7 AGXT2 PARP14 RXFP4 VWA3A SS18 LLGL2 INTS7 SLC4A4 ANO3 FUT4 VSIR IER3IP1 OTUB2 C6orf47 DUSP28 LANCL3 AGGF1 FBXW8 KIAA1614 RYR2 CHST12 CYP24A1 KCNC4 UBE2D3 ZNF148 MGAT4A ESRRA SP9 HOXB3 XPO1 CACNB2 FAM135B ASXL2 UBR2 ST3GAL2 ARFGEF3 FAT4 ZNF827 KPNA6 SMURF1 ZFP62 LRRC49 MMP28 C1orf210 PTH1R FPGT-TNNI3K CEP41 OPHN1 PIK3CB ARHGAP30 MAP3K11 IRF1 TDG SEC31B FCRL5 TGOLN2 COL27A1 PMM2 KLHL31 ABHD6 HEMK1 SUV39H1 RHOBTB2 DMAC2L SYNE3 SLC25A39 HOXD1 KCNN2 CNOT6L UNC13C MYO9A PSME4 CAMSAP3 LFNG PPARA KDM4B STOX2 VPS4B RAVER2 POLG KCNIP3 UGP2 TYSND1 PRTG ADGB FOXD2 GSTM2 SLC22A13 MFHAS1 TMED9 PDE7B EDEM1 LANCL1 DUSP6 B3GALT5 FLRT2 GPR153 NUDT16 ZNF773 CYTH2 BEND6 CHD2 CECR2 CDC14B KDM7A ITCH ODAPH PGRMC2 APBA1 RAB8B SLC25A15 TRPM1 ADAMTS14 LSM4 ACTR8 TMEM101 MAVS XKRX ANKRD50 PHACTR3 CDKL5 ZNF362 CCDC71L TLL1 LVRN SP3 TRIM65 MAP4K2 RND2 KLHL24 LRP3 ADCY1 B4GALT6 GDF11 GLS TSPAN14 CTU1 WDR31 METTL21A MAT1A PLAGL1 RALGAPA2 GPR157 CSF2RB RFX5 FLOT2 FLG ST8SIA3 COL11A2 FBXO42 VASH1 RFC5 CDS2 SMAGP LRIG3 ZBTB37 ZNF780B HCN3 PHF20 NTRK3 FAM53C ZBTB34 PHOX2B THY1 CAPN10 PTPN1 MYLK HP RREB1 LNPEP FBXL5 UNC5C IFNG GPATCH2L MBD1 SNX32 IST1 KCNJ6 TEX19 MTMR6 IGF2R RS1 ADD2 NCAN MAP6 NICN1 TRPS1 MXD4 PDE8A ETV6 DLD CAPN14 STC1 KCTD15 CACNA1B RAD51D TRIB2 RASAL2 CNBD2 SYT16 SETD6 CLN6 MBOAT2 ASB4 CRCP LRMDA STAT3 ACSM2B SMAD2 CRTC1 KRTAP5-8 TDRD9 SCARA5 ITPK1 SDHC KSR2 SVIP PPME1 TIMM17B SPRING1 ORC5 NKAPD1 PCTP HINFP ARID3B TMEM255B EVA1A DDX5 USP6 SLC26A6 KCNJ9 ANK2 ABLIM3 AGPAT4 ZSCAN22 NUPR1 SSX2B H6PD NIPAL4 DNAI3 ELP6 HMCES KLC2 CNR2 SAMD10 PRMT2IP NHSL3 TMEM116 CCR7 RAB3D HNF4G COL21A1 LRFN2 USP7 VAV2 GYG2 SPEG ELOVL4 RC3H2 PODXL SCARB2 CD48 PI4K2B ITGA9 SH3RF2 CSPP1 KNSTRN HMBS FGF14 GARIN1B CHRM3 CCNJ ARMC7 C3orf62 CDH11 ARHGEF2 CPSF6 FGF13 KIAA0753 EDC3 BPNT2 ZSWIM5 ANO6 KCNB1 SERPINB8 APPL1 ADPRHL1 RAF1 DNAH10 GKAP1 KCTD21 CCDC190 SLC46A1 ACTR10 MAP3K13 LETM1 SPATA31D4 RASGRF2 RUSC2 TEX13D TET3 ZBED1 ZSWIM4 FUT1 SCML2 HSPB2 MAP3K9 SLCO3A1 ADPGK SPATA6 SH3BP5L PRSS35 SORD CCDC169 SMCR8 ZNF624 SLC6A15 GABRR1 HADHB LRP4 PDZD7 ELOVL1 RGMA MYL9 MYO19 ARHGEF39 ARHGEF9 SCARB1 TMTC2 SFT2D3 CREB1 TMEM168 KIF1B HMSD RYBP KHNYN RABEP2 NBPF20 NBPF15 LRTOMT TLK1 PROX1 PTPN18 NFAM1 USP15 PEAK1 GNAI3 FHIP2B APOBEC4 SGPL1 TMEM161B RALGDS C4orf54 AIRIM NAIF1 PIK3R5 CCR5 QSOX2 PRDM15 ATP10A ZNF385A MAPKBP1 C19orf38 CTNND2 BRCA1 SLC68A1 ZNF704 ADPRH AFG2A FREM1 SEC22B CHAMP1 HOXD9 IP6K1 IL16 STXBP5L SLC39A11 NCLN PHC2 VSTM4 KMT2D PRAMEF18 ULBP1 CNOT3 DOP1A GAB2 SMG1 TMPRSS4 SUZ12 RNASEH2C MED20 NCAM2 LRRC10B ORC2 GPRC5A CTTNBP2 FAM174B KLHL6 FRMD5 MAP2K7 THOC5 GXYLT1 ACVR1C GALP EPS8L2 VANGL1 RFX3 FLI1 MAX SIM1 STX6 KCNA7 PLEKHG7 IFNAR2 SETD7 RFXANK CLSTN2 KCNH7 MKNK2 LIFR SCN4B NRXN1 TUB NT5C3B E2F2 DHX33 MCTP1 SKIC2 PAXIP1 RORB IL22RA1 RUFY4 CORO2A SIRT5 BBS4 JARID2 ZNF592 RORA GRIN2B LYRM4 P2RY8 PYHIN1 RMND5A GRWD1 SEMA4C NDST1 FGF5 ST6GAL1 NBPF9 SBNO1 AMER2 FBXW4 ANKRD44 CENPP SECISBP2 TLE3 AGAP1 ZFYVE1 ANKRD13B ZNF814 DDX42 RBM24 LRRC8B FBXL19 C8orf33 PNPLA1 SSX2 TAF4B DDX54 MCL1 NECTIN2 ACOT13 PSTPIP2 SARM1 GP6 SRRD GFUS MS4A3 DNAL1 PLEKHH1 SSTR3 ZNF429 RALGPS2 EPHA8 GRID1 IKZF4 HIPK2 TMEM120B RFX8 SCN2B PHKA1 CMTM1 NBPF11 TOMM40 RNF144A EBF4 SWSAP1 ZNF687 ABI2 EDN1 CCNC LACC1 TMEM260 BAZ2A DYRK2 ITGA1 POU2F1 KCNS3 CREB3L2 FBXO45 ZNF543 ETV3 HCAR3 ZBTB8B PTCH1 HYAL4 BRWD1 COL24A1 LCOR BLZF1 TMEM26 TREML2 PTPN14 KLF13 CYTH1 ARSI ZNF12 PCDH7 SCRT2 ERMP1 HRNR RHOQ TP73 CMC2 DICER1 ASTN2 KLC1 TEDC1 KCTD7 CCNJL ELOVL6 PAPOLB ZNF75D ST6GALNAC6 NR6A1 CHTF8 TXNRD1 YTHDF3 LYZL6 HIF1AN STARD13 CLK3 STX18 GCNT1 CHRNA2 PPT1 VDR NEDD9 RPS6KA1 PAFAH1B1 FBXO48 KATNIP RNF168 RAPGEFL1 ABL2 IFT70B RAP1A PPM1H MAPK12 C2CD2L BTN2A2 HIC2 EIF5A2 PLEKHG3 NAA15 ADAT1 FMNL3 DDX24 DAZAP2 GTPBP2 NBPF12 TNFAIP3 SEMA4F TOX EPHB2 THEMIS2 SHISA6 EPSTI1 PCGF6 LRRC25 NDUFA2 RAD17 GJC3 KIF18B IRF5 UBN1 TMBIM6 FKBP15 RBM41 ERBIN MEF2C RAD51C TP53TG3F ZNF831 ARMCX4 KIZ SYVN1 TMEM132E ADAM28 LURAP1L HNRNPUL2 ITIH6 DIRAS1 MSI1 BCL2L2 ACSS2 RAD54L2 ITGA8 TMEM86A GJB7 BAK1 MRAP ZNF80 CDR2L IRF4 GANC EXO5 CD69 SCAF11 VAX1 SEL1L MYT1 SYT2 PDXDC1 SIRAL2 CHST9 LDAH ARHGAP20 SHISAL1 KLF14 CHRM5 SRGAP1 INTS6 TNRC6A SLC24A2 THOP1 BORCS6 PPP2CA TLCD5 NCR3LG1 UNC13B GPR107 ST8SIA4 NCKAP5L CPLX4 PANK2 DDB2 RNF217 DTWD2 RNF215 CACNB1 GFM1 LIN28B TMPRSS13 SHPRH ALPK3 RNF175 ARHGEF3 NIN MBP RIMS3 LMNB1 GGA2 RAB6B SLFN5 CBLL1 CFL2 PTPRB TMEM170B RBM20 TRIM14 ARSD ZNF839 ANKRD33B TSPAN12 BAG4 GREB1L ZBED4 TOR2A USP37 TNFSF4 MASP1 BMF LYVE1 BNIP2 NCAPD3 PPP1R12B SFXN2 HCN4 TTLL11 NUTM2E USP2 HIVEP2 CDC42BPG KPNA4 TPST2 VWC2 LCLAT1 JADE2 CACNB3 DOCK3 ROBO4 PRELID2 AKAP6 TCTA TSNARE1 DNAL4 IGF2BP3 RGS7BP SLC46A3 MGAT5 ASXL3 CST9 CCNF GEMIN2 FAM234B KCNH5 PKHD1 ZNF343
Column: media-9.xlsx-GENE_all-Unnamed_8
Caption: the total 64 miRNAs identified, 50 had targets commonly predicted by all three software (**Supplementary Table 7**)

Genes (499): ZDHHC9 GRB10 KCNK10 GLS BNIP2 SS18 SH3BP5L ZNF76 PLXNA1 MAP3K10 EPO RUFY3 HCN3 ANO6 PSAPL1 RREB1 NIPA1 FUT4 LIPA UBTD1 C1orf210 ISCU HDDC3 ENPEP SUN1 SULT4A1 BLZF1 DRP2 CAMSAP3 NFIB FBXW4 SBNO1 KCNA1 ADAM28 KCNS3 ETS1 PHKA1 LRFN2 EAF1 CMTR2 CDR2L SLC37A2 PPAT PPM1H MTF1 MAP3K11 MYO18A CRIPT ITCH RPS6KA1 ZFP62 CNNM1 IER2 SLC4A4 MCTP2 RASGRF1 SERTAD3 AGO2 ABCC5 SLC16A6 PRKAA2 DICER1 ZNF80 NKAPD1 LIN28A PXMP4 ZSWIM6 GEMIN2 HAPLN1 RMND5A SGPL1 SRF C19orf38 UBN1 FLVCR2 MARK1 TSEN54 ATXN3 MORC2 NECAB3 SYDE2 DTX4 SCUBE3 ZKSCAN5 MAP3K13 TRIM9 NT5DC1 ANKRD42 CNTNAP1 ST8SIA4 TMEM161B PADI2 ZSWIM4 SLC25A35 ELOVL4 JADE2 TOMM40 KIAA0319L LRP4 RASGRF2 CPSF6 MTFP1 GJC1 VDR LPAR4 STARD13 LFNG ASIC1 ANAPC16 PTK7 PRDM1 SAMD10 TRIL WDR5 INO80D UBR2 KCNIP3 AP5Z1 DIP2A FGFR2 IST1 ATXN1 CACNA1B GTF3C3 EBF4 SPTB MYT1 PHF20 TP53INP1 UCK2 SCN4B DUS1L MAN1B1 ADAM19 CHTF8 DLD PHYHIP INTS7 ELOVL6 P2RY2 RYBP ENPP1 MSRB3 TET2 GCNT1 TSPAN12 UBR7 NUP210 TGFBR1 FBXO45 SHTN1 E2F3 M6PR DENND6A UBE2R2 RETREG2 PLEKHA8 FREM1 CDC42SE1 SEMA4B IL6R ZSWIM5 RUSC2 ZBTB7A RHOQ GPC6 MEMO1 CRB2 RALGPS2 CYP24A1 BAG4 OAZ2 TXNRD1 TMEM120B C6orf47 DHX33 PRSS35 BMF LYZL6 LIN28B ZC3H7B VTCN1 TDG PRRC1 HADHB ARID3B NEDD9 SEMA4F PCTP EDN1 SMG5 MRAP SLC7A1 TMEM63A KDM4C SEL1L IGSF11 SEMA4D IER3IP1 ABHD3 SYVN1 RASGEF1A AIFM1 ZNF691 ZNF543 PHACTR3 FBXW8 TMTC2 PIK3R5 MED20 ZNF385A UBE2G1 AKAP13 ZBTB37 MAP3K9 RAP1A ANKRD50 ZNF827 DYNLT3 RNF168 BAK1 RAB3D PCDH15 GPATCH8 SCN2B RABEP2 PPP1R37 TNFSF4 AMIGO2 EIF4EBP1 SLC6A17 BDH1 HIF1AN REST PIP4K2B SCARB1 LYPD6 RFX3 ABTB1 GTPBP2 STAT3 IL31 ARHGEF39 TRAF6 LCLAT1 HINFP MSI1 RAPGEFL1 RORA HTR6 LGI2 PPP2CA SLC26A6 NR6A1 BAP1 TNFAIP3 ESYT1 ERBB3 NBEAL2 FMNL3 DDX54 CACNB3 GANC E2F2 DAAM1 CASP2 SLC8A2 GPR107 CBLL1 CSRNP1 PLA2G5 SSTR3 NPL GGA2 TBC1D1 FBXO42 TLE3 INTS15 DPP9 FAT4 DIRAS1 RBM38 NHERF4 SNX18 RPL28 RAB6B MXD4 QSOX2 SLC71A2 ESRRG ZNF704 CORO2A NCKAP5L KMT5C RETREG3 SPSB4 SIRT7 SCARA5 APC DIS3L2 CGN ACTMAP C1orf74 ZSCAN29 SCARB2 USP38 SLC25A15 PCDH7 POGLUT1 MAMDC2 DNAJB5 SPATA31D3 ST6GALNAC5 NDUFA2 TMEM168 ABHD6 SIRAL2 TTPA PDE7A NCAN RBM20 BTG2 FMO2 TYSND1 TAF9B SPATA31D4 NATD1 NEU1 RASSF3 SLC46A3 IRF4 BSN ASB13 PLCH2 VPS36 RAPGEF5 PRKRA KCNH7 IL16 CDK19 GPR39 CBFB ORC2 PCGF6 CDK16 GJA1 FRMD5 MKNK2 MTMR3 SAMD14 SZRD1 FIBP PLEKHM3 CCNJL HOXD9 ESRRA SEMA4C DPH2 PACS2 TMEM132E STX18 MBD1 NHSL3 TENT5A DUSP6 BRWD1 MCL1 SLC39A9 ENTPD4 NCOR2 PPP2R5C TRIM71 NRXN1 CDH5 RFXANK PMM2 SUV39H1 LBH PDK3 BORCS6 ULK3 RBAK PI4K2B TRIAP1 MMP11 PKP4 CDC42BPG TTC7A SMURF1 AKT1S1 KLF13 BCAN KCTD21 BCL2L14 EIF2B5 OSBPL9 PPP4R3A ELAVL4 PRTG ANPEP FOXD2 PAFAH1B1 KHNYN FNDC3B TSNARE1 TBX4 CARS2 RBM7 CLN6 ANKRD33B FAM78A EVA1A LRRC8B STXBP5L GARIN2 KLC2 TMPRSS13 SLC35A4 ZNF652 DRAM2 NIPAL4 CDC37L1 SEC14L2 OLFML2A ATL2 SLC38A9 SANBR VCPIP1 CCDC142 GOLGA5 MAPK12 RABL6 MFHAS1 MAP2K7 ZNRF3 ATP5MC2 SOX11 LACTB TOR2A VPS4B SPEG TRMT5 PPME1 FAM234B HIC2 EIF1AD DNAJC14 SARM1 ATXN7 SLC68A1 SLC67A2 MAPRE2 TEF CDS2 RNF217 GORASP1 BCL2L2 ZDHHC23 KLHL6 ALPK3 CALCOCO2 BMPR2 TAFAZZIN PODXL RFX5 MAP6 ZBTB34 TBC1D16 SAXO1 NAIF1 SCRT2 XKRX KCTD15 ITGA8 NCLN USP2 SLITRK6 ABCC4 LRRC10B USP46 ACHE VPS37B NIN PPIL2 TMEM135 GALNT14 SH3TC2 SEC61A2 CEP85 ZFYVE1 CCNJ DOCK3 SH3BP4 ARSD PCLO SCLY ACER2 ATP10D MBOAT2
Column: media-9.xlsx-GENE_all-Unnamed_9
Caption: the total 64 miRNAs identified, 50 had targets commonly predicted by all three software (**Supplementary Table 7**)

Genes (105): KIAA0753 MRPS12 FOXL2NB AP4M1 MTREX HEMK2 GABRA1 C2CD2L TJP3 PCBP2 OLFM1 SIK2 CDKN2B CALHM5 LRWD1 DENND1A ZBTB20 GID8 TIMMDC1 ARID3A FECH HK1 GDPD5 CYTH2 MTMR7 KDM3B SYNE2 RAB31 CCDC85C BCL7A PLAAT5 SSBP4 MPZL3 SRL SLFN13 STEAP4 SLCO2B1 KCNC4 FBXW5 MASP1 ANK3 TXNL4B SIPA1L3 FAHD2A HSF4 SLC9A7 CBFA2T3 GPR20 DOK6 B3GALT5 CENPO ITPR1 ERRFI1 SHOX IFT38 TRIM72 MELTF NUP98 ERN2 ANKRD34A UBXN8 WAC GGA3 GRIA1 PALS2 EML3 SLC35E3 COPA ZEB2 SAPCD2 C6orf89 TWF1 NDRG4 JRK PDLIM5 HSBP1 DBT ALG1 ATP7B MED15 FOXK1 SUGT1 ERCC3 ERBB2 ABCA7 CHST12 SUMF1 ZFP41 PRDM11 HEATR6 VPS13C PLCH2 RORB ADCY7 WIPF2 KDM4C ZG16B ZNF76 INSYN1 OSBPL3 RTN1 HIF3A FGFR2 ALPK3 WDR45
Column: media-9.xlsx-GENE_all-Ov_miRNA_EV_4
Caption: the total 64 miRNAs identified, 50 had targets commonly predicted by all three software (**Supplementary Table 7**)

Genes (20): GRAMD4 OAZ2 PRDX6 ERRFI1 MTREX MRPL35 CHD2 ATRX PKIG GPAT4 TCF7 MGLL SNX27 GARNL3 TMEM200C CDC14B TEP1 CEP15 TPBG PTPN9
Column: media-9.xlsx-GENE_all-Unnamed_11
Caption: the total 64 miRNAs identified, 50 had targets commonly predicted by all three software (**Supplementary Table 7**)

Genes (9): TRIM48 PTPN9 NPAS4 PRKCZ CHST9 ARL15 ZFP41 PRDX6 GAK
Column: media-9.xlsx-GENE_all-Unnamed_12
Caption: the total 64 miRNAs identified, 50 had targets commonly predicted by all three software (**Supplementary Table 7**)

Genes (165): BORA CDRT4 MNMIP1 SLC6A1 PPFIA1 TLE4 TEPSIN TTLL6 STC1 MKKS HNRNPA0 ACKR5 SLC39A10 TEX2 DCP2 PBLD DENND6B YY1AP1 ANKRD23 PLEKHA6 DOP1B ELP4 ZCCHC10 BCLAF3 PSMA4 ABCA5 SFT2D2 ZNF429 ITSN2 MIER3 SCNN1A ARHGEF7 HAUS5 GALNT3 ZNF773 CLDN18 ABCC5 RABGEF1 SLC28A2 NOS2 ZNF264 AKT1 PGM2L1 MX2 PEX19 SLC25A21 UBAP2 SHISAL1 SCAF11 ZNF629 CACNB4 OLFM4 ADGRV1 WTAP MFSD2B FLRT2 ZBTB6 EPC2 CYB561 NUFIP2 PPFIBP1 GABRA2 CPNE4 LIX1L ENAH ANK1 ANKDD1B E2F2 ZNF74 C2CD2 ATAD2 PURA DENND2B ZNF814 ANKRD39 RFX2 EP400 PISD CENPP DSTYK B3GNT9 GJB4 EYA3 SLC60A2 RGS17 IKZF1 BCAP29 ABHD2 LRRC36 CYFIP2 RHOH CHRNA6 SIK1 BLVRB TRIM2 SCARA5 TFAM C4orf50 BRWD1 RMDN2 RLIM PLD1 MERTK RBMS3 ZNF507 C3orf70 DUS4L-BCAP29 RBFOX1 ARHGAP45 SMARCAD1 GABRG2 TMEM267 CCDC80 ALS2 NFATC3 CSMD2 EPHA7 LOC102724428 BRD10 PDXDC1 SLC38A3 SNIP1 ADGB MLH1 RPS6KA5 FBXO40 HAUS1 FMNL3 KCNJ6 NOPCHAP1 GIGYF2 SOS1 PRMT2IP PTCD3 GEN1 BTD ZNF37A ZNF280B NFS1 KCNN3 SANBR LRRN1 MMP24 CTXN2 EGFR ARHGAP42 CCDC171 KIF23 SLC16A7 TAB3 PLEKHM2 CREB5 MAPK10 ZC2HC1C KRTAP26-1 KSR2 VWC2 ERBB4 TVP23C-CDRT4 PLEKHH1 CIITA KDM4B CLK3 TRAF3IP2 USP49
Column: media-9.xlsx-GENE_all-Ov_miRNA_EV_5
Caption: the total 64 miRNAs identified, 50 had targets commonly predicted by all three software (**Supplementary Table 7**)

Genes (356): MIER3 TMEM132C PAM FKBP4 CLIP3 SNTB2 SPOP BRD8 SH3BP4 USP12 CYBRD1 SLAIN2 C2CD2 NIPSNAP2 PTGR3 SMARCAD1 CXCL11 SMARCA2 CEP78 TECTB PTCD3 NCOR1 HOOK3 DCAF12 FAM76B KCNJ3 BTBD10 DSTYK LSM8 NR2C2 FGD4 PRRG1 UBE2W SPAG5 MON2 PEAK1 GABRA2 GRK3 ARL11 COPG2 AHCTF1 NOTCH2 CLK3 EPN1 INSR NF1 PAXIP1 NIPAL2 MYT1L NPAS3 ST8SIA3 RPS6KA3 SMAD2 ZC3H12C ACOX1 ZKSCAN1 LIX1L MIXL1 AKAP5 UBN2 DENND4C CD300LG MFSD6 GMCL1 LDOC1 NR4A3 CDK6 DDR2 ANK1 RBBP9 CDV3 H2AJ NFATC3 ARID3B LURAP1L TLK2 RBBP7 RAF1 FOXP4 HAUS1 SLC28A2 STXBP5L MOSPD2 CCDC6 SERF1B ESS2 INO80D JAKMIP2 RGS17 TMTC4 MANEA RETREG3 RCAN2 CFAP206 RIT1 SLC26A3 RAB22A BHLHE41 GLIS3 DDX3X PLAAT3 RAP1GAP2 ZBTB4 ITGB8 SMIM10L1 ZBTB37 SAXO6 EDNRB BAG2 ZNF260 MTO1 CROT TAX1BP1 CYP26B1 TRIL RPS6KA5 DCBLD1 USP49 OSTM1 HLF B4GALT4 KIAA1958 ACOT11 KSR2 TMEM267 TNRC6A FAM222B HS2ST1 AGO3 SERTAD2 FAM204A MERTK PLCH1 RC3H2 CCNT1 RTN3 NCR3LG1 CNOT6 CES2 SLC35E3 CEP350 PPP3R1 C4orf54 RSBN1 TENT4A TMTC3 TRIM2 CUX1 SDHAF2 SERF1A MAP3K2 DCUN1D1 HECTD2 ENC1 ZXDA UBE2J1 TMEM165 NOTCH2NLC ZFYVE16 LOC102724428 TIMP3 L3MBTL4 PDGFA TMEM25 RGPD1 NUMB PPP3CB ADAM17 CREB5 ZC2HC1C SNX29 PLXNC1 ERBB4 ZNF827 PLAGL2 PCLO MTURN RTL9 ITGA10 UBE2B HCN1 ANK2 MBD2 RNF4 CPNE4 ZBTB6 ARFGEF3 ELK4 TGFBR2 CDKN1B CCDC88A LGALSL FAM43A PTPN4 KLF7 MCM3 MYNN RASAL2 SCARA5 ZBTB5 SPECC1 BCL11B MANSC1 KMT2E GNAI3 RSF1 HMBOX1 NUAK1 KLF9 HOOK1 SFPQ SH3KBP1 ASXL3 SIK1 ATG3 GALNT18 GPR37 GPR158 EGFR VSNL1 SLC8A1 SLITRK5 MLLT6 VWC2L SLC24A2 TLCD5 ABI2 TXNIP SGTB CACNA1E KCNJ6 TAOK3 GSE1 ZNF367 GAS2 LRRTM2 CHFR DNAJC14 EPHA5 LCOR FKBP7 ZNF429 SLC16A10 ZNF124 LGI2 EIF3J BCL7B FIGN AP1M1 C2CD4A FGF14 WDR37 HNRNPA0 PAWR YOD1 PURA BCLAF1 LRRC19 FKBP14 GALNT3 PDIK1L KLHL24 METTL16 USP46 LRATD2 ADIPOR1 CEMIP ASRGL1 KLHL18 ACOT9 UGT1A1 PIAS2 PPM1L LUZP2 SSX2IP ZNF717 ZMYM2 SHISA9 KCTD16 ZNF800 NR2E1 SF3B1 GPCPD1 FARP2 CCN2 RIMS3 PSMD14 ATXN1 GUCY1A2 QSER1 MKI67 ST8SIA4 SH3RF1 ISM1 KMT2C GRIN2B MTERF1 PRR32 ZNF264 PSPC1 ARK2C AMER2 FLRT2 SLC40A1 APC ADAMTS1 TSPAN13 BRD10 DNAJC27 DGKK PMM2 PFKFB1 SULF2 TRPS1 GEN1 ZNF280B DPP8 KIF14 TANC2 TIAM1 USP6 RAB18 CLEC1B PLSCR4 CPA3 TMED3 LRRC7 USP8 KBTBD8 NSUN7 RYR2 ZNF773 PRKRA MRS2 ZFPM2 USP9X UGGT2 IPO7 DST CAMKK1 ST8SIA2 NOL8 TMOD2 KCNH8 CDH2 FAM216B OXR1 ELOVL6 TMEM87A LRRC57 KDM6A SYT10 DZANK1 DNAJC10 DOP1B GGNBP2
Column: media-9.xlsx-GENE_all-Unnamed_14
Caption: the total 64 miRNAs identified, 50 had targets commonly predicted by all three software (**Supplementary Table 7**)

Genes (169): CRH PPP3R1 BBX DLG2 CEP41 HES6 TRAF3IP2 PAIP2 CNTN1 DCAF12 MFAP3 LYSMD1 SH3BP4 RETREG3 ZNF514 PTPN4 STN1 TMEM132C CLEC5A FBXO30 EPHA5 PSMD14 SEMA5A ZMAT4 SMARCA2 ARID3B CEP350 CHFR CBL ZSWIM2 MAPK8 SULF2 KLHL13 GPR12 TLK2 RIMOC1 ADIPOR1 MAN1A2 SNX4 AGAP1 CEMIP FAM216B RUFY2 MIER3 CCDC6 SORBS1 NCKAP5 KIF14 MAP4K4 PIK3R1 ZFAND5 PRKRA ZSWIM4 KCNQ5 KIAA1210 PPP3CB ARHGEF38 GALNT3 THOC2 RAPGEF1 LUZP2 GALNT18 SLC26A3 BCL11B WDR37 DOP1B TRPS1 ASXL3 TANC2 LGALSL PGPEP1L QTRT2 UBE2W CNPY2 IPO7 ZFPM2 ANK1 FUCA2 PRDM2 BET1 CNOT2 ZC3H13 ST8SIA4 LURAP1L SH3RF1 NRK KLF7 FGF9 SHISA9 IDH3A HOOK1 NFATC1 AGO1 CAMKK1 RFX7 EYA1 DZANK1 NIPAL4 DESI2 CTTNBP2 SNTB2 AMIGO3 ATXN1 RASGRP1 ZNF93 MON2 FOXO3 ATOSA CHRNA6 PLCH1 KDM3B TAOK3 GRK3 C2CD4A OGT RPS6KA3 SLAIN2 CDKN1B CNOT6 CTTN UBN2 ENC1 RAB18 NUMB CACNA1E BTBD3 RAP1GAP2 NBPF3 ARL11 FAM219B SLC25A21 SH3KBP1 SLITRK5 FGF14 ZBTB5 SCUBE3 PUS7 ITGB8 KLHL18 HNRNPA0 ITGB3 EIF3J RIMS3 SNAPIN EIF2AK3 MBLAC2 CCDC88A NUFIP2 SRSF4 CHN1 KPNA2 SAXO6 CCN2 MINDY2 B4GALT4 UBE2J1 SDC1 NAV1 ALS2 C2orf80 HMBOX1 RAB1B PAF1 FOXP2 TRDN CXCL11 TMEM165 SYT10 PLCXD3
Column: media-9.xlsx-GENE_all-Unnamed_15
Caption: the total 64 miRNAs identified, 50 had targets commonly predicted by all three software (**Supplementary Table 7**)

Genes (282): BEND7 BORCS5 INF2 GALC PLEKHA2 SEMA4C TRAPPC10 LRATD2 PGBD5 CNN1 PLEKHG3 HAUS7 CHDH COLEC10 SLC6A19 ZNF671 ANKRD29 MSANTD1 CRTC1 ENPP7 CASP8 XKR7 PLA2G15 CCDC61 MSC ABI2 DCC WDR73 PLEKHA4 GSG1L KPTN EPHB2 ISY1-RAB43 ADAR RNF125 LEPROT DOK5 LONP2 CTRC USP8 TREML2 LSMEM1 POLR2E SLC26A2 PPP1R12B IRS1 TRIM8 NR2C2 SYNPO2 LSS LATS1 TSEN34 TACC3 SEMA4F PLEKHA7 PPIP5K2 AQR PTPN9 RBM12 MACF1 PTK7 TRAPPC12 ABLIM1 KLHL21 PCDHGA8 BTN2A1 OR52K1 CACNA1E UTP14C SPPL3 TMEM245 CTDSPL IL10RA PKNOX1 CEP126 HIVEP1 FNBP1 SAR1A ZNF107 SLC2A8 RNF20 TUBB6 PXK SMCHD1 HCN1 ELOA ERCC8 LMF2 MAPKBP1 APEX2 CHD6 ZNF397 SHB RFC2 AP4E1 FRMD4A OR2V2 ZNF502 CHCHD5 MYO18A TRUB2 MDM4 ARHGEF11 ABL2 MTHFSD SEPTIN8 ADK ELOVL6 HERC6 NR4A3 FAM241A F2RL3 PCDH9 TRMT2A ABCA1 ATOH8 FAM131C KPNA6 NOS1 DTNB COL20A1 DENND1A RPAIN EML6 SNX22 TAF10 AGAP2 SLC9A5 PHF20L1 CCDC152 UNC13A SLC13A1 ATRNL1 PLCXD3 EXOC5 DCANP1 CYB5R5 PDPR ALG11 PLXNB3 AAMDC UBN2 FGF23 RAB43 CROT EVL HDAC4 FNBP1L PRRG3 ERI2 SLC4A1AP CHST6 BTRC LMTK1 KIDINS220 CCDC187 EPN3 SYNE1 ADAMTS2 TCEANC2 GPR132 NCOR2 RXRA RRP1B PHKG1 TENT4B NF2 NFAT5 UVSSA ZNF207 KIAA0586 RHBDL3 KIF3A WNK3 SESTD1 ZNF273 DLC1 YIPF5 ZC2HC1C NSG2 SYNJ2 MYO7A NEDD4 WIZ GEMIN8 HEBP2 DKK3 DLG1 GPATCH2L TMEM98 LYRM4 FTO TMED3 TIFAB IRAG1 SYN2 CEP250 CTBP2 SRGAP1 SMG6 TMEM183A OR2L2 CD160 TRIM25 SYNPO ENSA PEAR1 PLRG1 PDE1C KLHDC7A PGP KLF8 RABEP1 PEX26 NACC2 CSNK1A1 EPB41 HLA-E ARK2C BMPR1B GPR26 TET2 CEMIP NONO EME2 ARRB2 ZNF827 LST1 IFNAR2-IL10RB IFNAR2 SETBP1 ZNF316 RPS11 SPRED1 ARL6IP5 DCDC2B TMEM161A DIRAS1 YY1 CDH13 MPRIP SLC5A3 PZP ZNF692 RUSC2 PHF13 RAP2A ALG14 ONECUT2 RTN4R LOC122455342 ITGA1 NIPAL4 CNIH4 FLRT2 ARFRP1 NPR3 RMDN1 SMNDC1 MMP14 CHST4 ARFGAP2 DCTN4 NECTIN2 CAPZA2 LRRC9 ELP2 NRG1 MAGIX VKORC1L1 NELFA FOCAD BSND LILRB4 POLR1D ZNF618 CYP24A1 C1RL ENTPD1 CACNA1I SMTNL2 LSM1
Column: media-9.xlsx-GENE_all-Ov_miRNA_EV_6
Caption: the total 64 miRNAs identified, 50 had targets commonly predicted by all three software (**Supplementary Table 7**)

Genes (455): PREP CCNB3 GTF2H1 KIAA1549 LATS1 AAK1 SMARCC1 NUP43 TMEM170B CLASP2 EXOC5 KPNB1 NCOR2 CEACAM1 ZNF207 PDE12 SLC6A19 FBXO28 CASD1 ZNF660 RPL14 ZNF740 TAB1 CYP4F12 ELOVL2 TRIM71 TMEM134 ALKBH1 PSME3IP1 ZMYND11 CBX5 TENT4B NFIB MTMR3 CDK6 KAT2B NRBF2 BAZ1B LCA5 PIGP NONO SACK1F TRIM2 BMP2K CFLAR FOSL2 USP12 COX20 TNFSF8 EIF5A2 ARK2C ZNF273 SLC7A2 FLNA BCL6 CSDE1 GATAD2B ZNF773 E2F7 BORA CEMIP2 RNF20 FXR2 SIX4 PRRT3 GRIN2B CLCN5 ESRRG XTBD1 FOCAD KLF7 LYRM7 RASL10B RB1CC1 TRIM38 XPNPEP3 CLTRN E2F3 EIF2B4 CAVIN2 SIGLEC9 SRGAP1 SF3B1 ERICH1 NAA15 CADM1 STK32B DOK5 ZNF367 PDK1 LHFPL4 SNX12 DAZAP1 CEP170 ATF2 CAPRIN1 TMEM266 HTR7 VWC2L INSIG2 LPAR5 DNAJC15 SSH2 TMEM97 SSX2IP CHL1 NCOA6 DVL3 KCNA6 SERPINE1 MAPRE1 CREB1 DDHD1 CEP250 RNF112 ABI2 ASXL1 H3-3B NUP42 ITSN1 HEMK1 PAX1 HM13 PDE4A RGS8 PLCD3 FSD2 PURB TRAF3IP2 KLF11 ZNF107 B3GALNT2 WDR55 BDNF CSMD1 PLEKHA3 NSD3 PLA1A KHNYN TRMT2B CFAP52 ANK1 NDUFV3 ZNF430 PHLDA3 DNMT3A NR6A1 NHLRC2 LTBP1 SERTM1 CEP128 DRC8 SNX18 IRS1 WTIP HCN1 GOLGA3 ANGEL1 ARSJ SH3D19 ALS2 B3GNT5 KAT6B CNOT6 JCAD IGSF1 SAXO6 FCRL3 ZNF215 RNF2 ZNF618 MED17 PCDH10 FLRT2 ADGRG2 FGF13 ACAD11 CYP7B1 MAP3K7 DMTF1 ZBTB6 DCAF6 TMEM161B TSPAN9 TNNI1 MAGIX ERCC8 CNIH4 CFAP97D1 EPHB2 CTDSPL2 SLC4A1AP ID4 RNF130 DCAF4L1 PTEN PIK3CA GPR158 APOL6 CTNNBIP1 IRAK4 NR4A3 CHST6 ADGRL1 GALNT1 DOCK11 UBE3C TRIM64 HACE1 EPHA5 CCNC TMEM121B GATA3 PDE1C ASRGL1 MSANTD7 PLLP HIVEP2 GART KCTD18 GIMAP8 LIX1L TFAP2C KCTD16 EPAS1 SHANK3 CEP85L ZNF189 EXOSC6 GNAI3 CBLB IL1RAPL1 CYTH1 EFHC1 PRAMEF18 KLHL29 ABCA1 CCDC88A PRKCA ACKR2 AP4E1 HAS3 CIITA MDGA2 SDC1 PTGR1 PRTG ROCK1 USP46 TGDS NHLH2 ZNF827 CEP350 INSYN2A SERTAD1 TPT1 SMTNL2 SLC35F5 RAP2A WDR26 ZNF69 PER2 ONECUT2 USP15 TSEN34 ENTPD4 RPRD1A XRN1 OSBPL10 FUS CCDC7 KRTAP22-2 BBX MDM2 NCF4 ZC3HAV1 TPP2 CSRNP3 SLC35E3 PSTPIP2 NR2F2 ATP5PB ERAP2 DENND6A GABPB2 DORIP1 PRLR CDK8 JARID2 LPIN3 ZDHHC18 SDHC UBN2 TRIM64B TERF2IP ZNF850 HNF4G ELAVL2 ZNF880 GPR61 CDC6 SFMBT2 SGK1 CNPPD1 NPAS3 GPR155 ANKH CALCR UBA6 COXFA4 ST8SIA5 SLC38A2 SLC5A3 UNC5D BICDL1 CADM2 SFT2D2 ALKBH2 UTP14C WDR13 INO80D EBF2 HOXA3 SKA2 TNFRSF13C ANKFY1 TRIM56 ZNF559 ZNF236 BACH2 SORT1 ZBTB3 EPHA8 MATR3 CTDSPL ABL2 SLITRK5 MED26 ELOVL6 ZSCAN1 FNBP1L CAMK2B CNNM4 MYT1 TGOLN2 TSPAN14 ACRV1 ZNF502 TFRC FANCC RAB39A GPATCH2L KLHDC10 KCNK12 RC3H2 STK24 COL4A4 SEC14L1 GATA6 CNN1 TMEM245 EDEM1 TMEM119 TMOD1 SRSF1 RBM12B SMAD2 KCNH5 TIAM1 ANKRD13A CRLF3 NAP1L1 SVOP TBX5 TIFAB FRMD4A BCAS4 PRKAA2 NSD1 RFPL2 L3MBTL3 TYRO3 NAA16 YAF2 RPS6KA1 TSHZ2 EFCAB14 RORA SLC30A4 ATCAY KSR2 WBP2NL RPL23 SPAG9 UNC5B WNK3 TSPAN33 CD33 FIGN NCBP3 ZNF780B PEAK1 ARL3 DOCK3 UAP1 LRRC9 RASAL2 MBD5 UBE2I NLE1 SYT16 HOXB3 ZNF43 CEP104 DCANP1 SPATS2L CLHC1 ARNT SAP18 RBM27 INO80C ZFAND5 TMEM192 PRKCI COL24A1 PPP4R1 TNRC6B MAPKAPK5 SOX3 MYCBP SOBP PRRG3 ZNF492 LIG3 DPF2 LYSMD3 TMEM183A REV1 CRCP KCNQ3 CHD6 RAB15 ARHGAP5 PCBD1 MYT1L LSS ARSK RPS29 BCL2L11 FAM241A KLHL21 OPALIN IGDCC4 NPLOC4 ZBTB37
Column: media-9.xlsx-GENE_all-Unnamed_17
Caption: the total 64 miRNAs identified, 50 had targets commonly predicted by all three software (**Supplementary Table 7**)

Genes (153): MAP4K4 KCNA1 RPRD1A ARSK POP1 ELOVL2 MLLT10 LRRC8B EPHA8 FIGN CRK NR6A1 PRLR INO80D KLC2 WDR26 TSEN34 GABRB2 TRMT10A CADM2 SLC35F5 RORA VDR ZNF660 ATF2 WNT9B JARID2 SNU13 BLOC1S5 NR4A3 E2F7 MAP3K7 RTN4R PRRT3 CDK6 POLH GPR3 PAX1 SUMF1 LGALSL KLHL29 RFPL2 ZMYND11 ZNF367 SEC22C NR2C2 C6orf132 SIX4 MAPRE1 KLF11 SEC14L1 CSRNP3 TFRC HOXA3 PATL1 NUP50 TENT4B SMAP1 CYTH1 IGDCC4 CNN1 LRP12 RAP2A PRKAA2 LHFPL4 SGCZ SDC1 RPS6KA5 GTF2H1 RGS8 M6PR CREBL2 KCTD16 BBX PCDH10 MDGA2 CEP350 KCTD18 TSPAN33 TRIM2 RNF112 DAZAP1 TMEM121B TFAP2C BCL2L11 NCOR2 SPAG9 EBF2 CNOT6 GATA3 EPHA5 ANKFY1 KLF4 CCDC177 CLCC1 ARK2C CNIH4 PDE1C SH3TC2 L3MBTL3 SNX4 MAPKBP1 HAS3 UBE2I TBX5 TNRC6B TRA2B RNF20 TMEM268 ERI2 GLS RB1CC1 CYP7B1 TMEM132B BAZ1B KCNA6 PIK3CA XRN1 CAMK2B LCA5 TRIM36 LIX1L GALNT1 CLEC2B CSMD1 TIAM1 ACTG1 NR5A2 ZBTB6 BAZ2B USP46 CCNB3 ANK1 NETO1 ZNF780B CRLF3 SLC25A53 SOBP LRRC17 ANKRD13A CEP170 PLA1A SNX18 HOXD10 GATA6 TNIK BDNF PRTG CREB1 HNRNPK HERC6 SON BICD2
Column: media-9.xlsx-GENE_all-Unnamed_18
Caption: the total 64 miRNAs identified, 50 had targets commonly predicted by all three software (**Supplementary Table 7**)

Paper: PMC10245807 (part 2 of 20)
